Paper: PMC4896380
Gene lists read by software from the paper's tables and supplementary files (Rummagene). Names were converted to human gene symbols, whatever the organism studied; row order is not kept.

Column: v1.xml-Table_2-Unnamed_1
Genes (5): TNFRSF8 CD2 CD34 KIT CD52

Column: v1.xml-Table_3-Unnamed_0
Genes (19): CD52 NCAM1 PROM1 DPP4 ITGAV TNFRSF8 C5AR1 CD44 CD2 PLAUR CD33 ITGB3 KIT SPN CD34 FUT4 IL3RA ANPEP CXCR3
